Paper: PMC11747387
Gene lists read by software from the paper's tables and supplementary files (Rummagene). Names were converted to human gene symbols, whatever the organism studied; row order is not kept.

Column: fncel-18-1525415.nxml-Table_2-Name
Genes (6): FPR2, TLR4, TLR9, CCR2, CCL2, CX3CR1
